Paper: PMC2923561
Source: Rummagene, which extracts columns of genes from supplementary tables. Genes are given as human symbols even where the study used another organism, and not in the table's order.

Column: NIHMS122986-supplement-2.xls-combinedAA-topSNPtable-1e-3_txt-Unnamed_4
Caption: **Supplementary Tables 1a and 1b**
Genes (83): ACOT11, ADAM12, AGR3, ALDH1L2, ATE1, B4GALNT3, CCHCR1, CDKN2B, CENPU, CNTN6, COL22A1, CRYZ, CSF1R, CUX1, DBT, DPP6, FHIT, GABRG3, GRAMD2B, HEATR3, ITGA1, ITGB8, KCND2, KCNK3, KDM4C, KIF26B, KXD1, LAMA4, LHFPL3, LITAF, LRP1B, LRRC31, MMP16, MSI2, NLRP5, OR2M7, OR5AU1, PARD3B, PKD1L2, PKNOX1, PLA2G4A, PLD5, POU5F1, PPFIBP1, PPP4R1, PREX1, PRIMPOL, PRKG1, PSD3, PTPRB, PTPRG, RBFOX1, RBKS, REX1BD, RGS3, RGS6, RLF, RNFT2, RTEL1, SASS6, SIGLEC10, SLC25A24, SLC35A3, SLC6A13, SLC71A1, SLK, SMARCA2, SMYD3, SORCS1, SPP2, SRBD1, STMN3, SVBP, TERT, THSD7A, TMEM132D, TRAF5, TRMT13, TSBP1, VWA2, VWA3B, WFDC13, ZGPAT
